Gene lists read by software from the paper's tables and supplementary files (Rummagene). Names were converted to human gene symbols, whatever the organism studied; row order is not kept.

Genes (11): PTPRC CD8A CD4 CD14 CD80 IL7R CD19 MME CD27 NCAM1 CCR7
Column: 41419_2024_6668_MOESM1_ESM.pdf-7-Cell_Marker

Paper: PMC11065874
